Paper: PMC12025642
Source: Rummagene, which extracts columns of genes from supplementary tables. Genes are given as human symbols even where the study used another organism, and not in the table's order.

Column: cimb-47-00272.nxml-Table_2-Gene
Genes (6): BRCA1, BRCA2, LDLR, MSH6, MYH7, TTN
